Paper: PMC7894080
Source: Rummagene, which extracts columns of genes from supplementary tables. Genes are given as human symbols even where the study used another organism, and not in the table's order.

Column: Table_1.xlsx-Sheet1-Unnamed_1
Caption: 2230 DEGs were acquired in HNSCC datasets and 92 genes (in 98 common DEGs, **Table S1**)  Click here for additional data file
Genes (92): ALOX12, ALDH3A1, CEACAM6, SERPINE1, FHL1, MMP1, KRT15, PPP1R3C, BLNK, CD24, SLC25A4, MMP3, HPGD, APOD, COBL, SCNN1A, CFD, SPINK5, MGLL, CLU, LPCAT1, CEACAM7, ENDOU, COL4A1, ACP3, SORBS2, ADH7, ABCA8, MMP13, GPD1L, MMP10, COL1A1, MMP9, LOXL2, EXPH5, HOPX, TMT1A, CEACAM1, CLDN7, SASH1, FN1, DPT, SPP1, SERPINB1, LAMC2, AQP3, SCEL, GATM, TGM3, PDPN, SPARCL1, LUM, KRT4, SEMA3C, CRYAB, BARX2, KRT13, DUSP5, TNC, COL3A1, NUCB2, IGFBP5, MYO1B, ECM1, EMP1, FAP, ABLIM1, CXCL12, GSDME, RRAGD, PLAGL1, SLURP1, MMP12, PGD, PPL, GPX3, LAMB3, FEZ1, LTBP1, RBP1, PLAU, COL4A2, COL5A2, MAL, IGF2BP3, POSTN, COL6A3, NEFL, MYH11, CXCL8, PTHLH, PTN
